Paper: PMC5540779
Gene lists read by software from the paper's tables and supplementary files (Rummagene). Names were converted to human gene symbols, whatever the organism studied; row order is not kept.

Column: v1.xml-Table_2-Unnamed_4
Genes (12): ALDH1A1, DAB2IP, EPHA4, FTO, NLGN1, NUDT15, RARG, TNFRSF1A, TUBB2A, VAC14, WFS1, ZFHX3
